Paper: PMC6449851
Gene lists read by software from the paper's tables and supplementary files (Rummagene). Names were converted to human gene symbols, whatever the organism studied; row order is not kept.

Column: v1.xml-Table_3-Unnamed_0
Genes (7): AGTR1, CHRM4, CXCR4, FFAR1, HRH1, OPRK1, P2RY12
